Gene lists read by software from the paper's tables and supplementary files (Rummagene). Names were converted to human gene symbols, whatever the organism studied; row order is not kept.

Genes (10): C12orf57, C2, C3, C4A, C5, C6, C7, C9, PLAC8, SUPT20H
Column: pnfs-30-4-379.nxml-Table_1-Unnamed_5; pnfs-30-4-379.nxml-Table_2-Unnamed_9; pnfs-30-4-379.nxml-Table_3-Unnamed_9

Paper: PMC12399911
